Paper: PMC5918594 (part 1 of 6)
Source: Rummagene, which extracts columns of genes from supplementary tables. Genes are given as human symbols even where the study used another organism, and not in the table's order.

Column: JLB-103-681-s007.xlsx-Supplemental_Table_2-Unnamed_1
Caption: Supporting Information  Click here for additional data file
Genes (141): AGPAT4, ALDH3A1, ALOX15B, AP1G2, AP4E1, ARFGAP1, ARMH3, ARPC1A, ARRDC3, ASPM, ATP6AP1, BEAN1, BMF, CAPG, CAPN5, CCAR1, CCDC93, CD300LF, CELF6, CFD, CHLSN, CIMAP1B, CLCN6, CLCN7, CSTF1, DCAF7, DCXR, DOCK6, DPF1, DTX1, DVL2, EML2, FBXO33, FHIP1B, FLVCR1, GINS3, GLUL, GMEB1, GNGT2, GPCPD1, GPR75, H3C6, H3C8, HDAC10, HPS1, HSD17B14, HSPA8, HTRA4, IGFBP5, INTS6L, KATNAL2, KCP, KLHDC8B, KLHL6, MACO1, MAN2A2, MAN2C1, MAPK8IP3, MED1, MFSD2A, MICAL1, MNMIP1, MRPS16, MTA2, NCOA5, NDUFV1, NHLRC2, NIPAL4, NUDT15, NUP88, PAPSS1, PARP6, PELI3, PFKFB2, PHYH, PIK3IP1, PLPP3, PPDPF, PRR14L, PRXL2B, PSMD1, PSMD12, PSMD7, R3HDM2, RAB20, RBM3, RENBP, RHPN1, RILPL1, RING1, RMND5B, RNF13, RPS6KA2, RRAGD, RRP36, SDSL, SEC24D, SF3B3, SGSH, SLC16A5, SLC16A6, SLC19A2, SLC25A39, SLC27A1, SLC29A1, SLC29A3, SLC39A11, SLC39A7, SLC68A1, SPC25, SPRY1, SREK1IP1, SUPT6H, THBS3, THOP1, TKT, TMEM138, TMEM163, TNFRSF14, TOM1, TOM1L2, TPRA1, TSKU, TTC7B, TUBG2, TXK, UGCG, UPF2, UROD, USP14, USP16, VCP, VPS11, WDTC1, ZBED6, ZBTB34, ZC3H7A, ZFAND5, ZFR, ZNF25, ZNF451

Column: JLB-103-681-s007.xlsx-Supplemental_Table_2-Unnamed_3
Caption: Supporting Information  Click here for additional data file
Genes (17): ABCA2, AXIN1, B3GNT2, CD22, GFUS, IQCN, KIAA0040, KLHDC10, NFRKB, PDIK1L, RETREG2, SAMD9, TIMM17A, TMEM106A, TRMT61A, ZBTB6, ZNF804A

Column: JLB-103-681-s007.xlsx-Supplemental_Table_2-Unnamed_5
Caption: Supporting Information  Click here for additional data file
Genes (21): BTBD17, CD2BP2, CLHC1, CPAP, DIABLO, DOCK9, DRAXIN, FER1L5, FKBP14, GUCA1A, H2AC15, HBP1, ITIH1, KRTAP20-1, MRGPRE, NIBAN3, RUSC2, SLC35E1, TEAD2, VNN1, ZNF569

Column: JLB-103-681-s007.xlsx-Supplemental_Table_2-Unnamed_9
Caption: Supporting Information  Click here for additional data file
Genes (151): ABCG4, ABHD12, ACOT2, ADAM8, ANGEL1, ANKRD44, ANKRD52, AP3M1, APBB2, APOE, ARRDC4, ASB13, ATAD2, ATOX1, ATP10D, AURKA, BAALC, BABAM2, BARD1, C1GALT1C1, CCNE1, CCNE2, CDC123, CDC25A, CDC45, CDCA2, CDK6, CENPN, CISD2, CLMN, CLTC, COL5A1, COL6A2, CTC1, CTDSPL2, CTSA, CYB5A, CYP4V2, CZIB, DDX41, DEXI, DHX29, DUSP15, E2F3, EFTUD2, EGLN1, F11R, FAM111B, FAM13B, FAM234B, FBXO3, FBXO44, FGR, FOSL2, G0S2, GADD45B, GFER, GIMAP8, GLA, GPR82, GSTT2B, H2BC18, H2BC3, HAMP, HAT1, HDAC8, HNRNPUL1, IFNGR2, IL18BP, IL1R1, ITGAX, KCNJ5, KCNMB1, KCTD17, KIF15, KNL1, KPNB1, LAMP1, LDHA, LITAF, LSM2, LTAP1, MANBAL, MCM10, MCM8, METTL8, MGAT1, MLX, MMP19, MPND, MPST, MRPL9, MTRF1L, MYO5A, NAA25, NAPRT, NCAPG, PABPC4, PADI2, PAK1, PARP10, PHF1, PIM1, PLBD2, PLEKHM2, POLA1, PPP2R1B, PRKCH, PSMC3, PSMD11, PTPRT, RABL2B, RAD52, RANBP10, RARRES1, RFESD, RFWD3, RPL12, RUMY3, SCARB1, SDC4, SEC31B, SERINC5, SIGLEC15, SLC26A11, SLC37A1, SMURF2, SNRNP48, SPNS1, ST3GAL1, STXBP1, SYNJ1, TBC1D4, TCN2, TMCC3, TOP2A, TPCN2, TRPM4, TTLL4, TTYH2, TXNIP, USP1, VAC14, WTAP, YIPF2, ZNF544, ZNF621, ZNF783, ZNF800, ZSCAN21, ZSWIM6

Column: JLB-103-681-s007.xlsx-Supplemental_Table_2-Unnamed_11
Caption: Supporting Information  Click here for additional data file
Genes (19): BCAR1, BCAT2, CD80, FLNC, INPP1, KIDINS220, KXD1, LRCH1, MTIF2, NAPSA, PDIA4, PF4V1, PRPSAP2, PSMD9, SRSF1, SYNE4, UMAD1, ZFYVE26, ZNF598

Column: JLB-103-681-s007.xlsx-Supplemental_Table_2-Unnamed_13
Caption: Supporting Information  Click here for additional data file
Genes (12): CACNG4, CLPSL2, F12, FRS2, GOLGA6L4, GRAMD2A, MVB12A, PAK1IP1, PNOC, SIGLEC6, TMEM114, TMEM154

Column: JLB-103-681-s007.xlsx-Supplemental_Table_2-Unnamed_18
Caption: Supporting Information  Click here for additional data file
Genes (136): ABCG4, ACOT2, ADA2, ADTRP, ARF3, ARHGAP21, ARRDC4, ATAD2, ATOX1, ATP2B2, ATP6V1F, BAALC, BLOC1S2, BRI3, CCDC126, CCDC134, CDCA2, CDK6, CDS2, CENPK, CLIP4, CNOT6L, COQ5, COX20, CTSO, CYB561A3, CYTH4, CZIB, DCAF5, DDB1, DDHD1, DDIAS, DDX17, DHDH, DMXL1, DNAJC5B, DUSP15, DUSP6, EFCAB13, ENTPD5, EPG5, F11R, FARP1, FGR, FREY1, FTH1, G0S2, GADD45B, GARRE1, GLA, GPR183, GUSB, H2BC3, H4C5, HAMP, HIBADH, HLA-DQA1, HLA-DQA2, HSDL1, IGF2R, IL1R1, KCNJ5, KLHL24, KMT5A, LAMP1, LITAF, LST1, MAGEA3, MKI67, MLEC, MRPS11, MRS2, NASP, NBPF1, NBPF11, NBPF9, NCAPG, NEGR1, NOA1, NOD2, OCRL, OIP5, OSBPL1A, OSGIN2, OTUD1, PADI2, PHF1, PIM1, PLD1, PLXNC1, PRKCH, PRMT9, PSMC3, RAD52, RAPGEF6, RARRES1, RFC2, RIN2, RRP7A, RUFY3, SAMD4A, SCAI, SERINC5, SERPINI1, SIGLEC11, SIGLEC15, SIGLEC16, SLC15A3, SLC39A6, SMAD2, SMPDL3A, SPARC, SPTBN5, ST6GALNAC2, STX18, TCF7L2, TMCC3, TMEM131L, TMEM18, TMEM242, TPX2, TRA2B, TSC22D4, TTLL4, TTYH2, TUBE1, TXNIP, UBE2E1, USP30, ZC3H6, ZDHHC16, ZFP90, ZNF425, ZNF621, ZSWIM6, ZZZ3

Column: JLB-103-681-s007.xlsx-Supplemental_Table_2-Unnamed_20
Caption: Supporting Information  Click here for additional data file
Genes (16): ADAM12, ATXN1, COQ8A, FOXRED1, GINS2, GMPPB, GPALPP1, NUCB1, OST4, RALGAPA2, RPS6, SLC52A3, SMTN, ST7, TRIM58, WWC3

Column: JLB-103-681-s007.xlsx-Supplemental_Table_2-Unnamed_22
Caption: Supporting Information  Click here for additional data file
Genes (15): C16orf54, CCL3, DTD1, MARK3, MSL2, ODF2, OST4, PF4V1, REPS2, SPNS1, TOB1, TRAF7, TRIM35, VDAC3, WNT5A

Column: JLB-103-681-s007.xlsx-Supplemental_Table_2-Unnamed_27
Caption: Supporting Information  Click here for additional data file
Genes (395): AACS, ABHD15, ABHD17B, ACACA, ACADVL, ACLY, ACSL1, ACSL3, ACTR3C, ADAM12, ADAM17, ADAM8, ADIPOR1, ADNP2, ADRB2, AGGF1, AGTRAP, AHI1, AIP, ALDH1L2, ALDH3A1, ALS2CL, AMZ2, ANAPC5, ANGEL1, ANKRD29, ANKRD40, AP3M1, APBA3, ARMH3, ARPC1A, ASNS, ATP1B4, ATXN7, B3GNT9, BAALC, BABAM2, BACH1, BCAT1, BCL2L2-PABPN1, BCL7C, BDH1, BDH2, BEAN1, BLK, BMF, BRD2, BTAF1, BUD23, CARS1, CAT, CBLB, CCDC69, CCL23, CCNT2, CD300LB, CD300LF, CD36, CD72, CDK12, CDK2AP2, CES4A, CGN, CHD3, CHMP4B, CHTF8, CIMAP1B, CNBP, COL8A2, COX14, COX20, CPT1A, CRACD, CREM, CRK, CRLS1, CTF1, CTSK, CXCL16, CXCL2, CXCR4, CXorf38, CYP51A1, DCAF16, DDX27, DDX49, DENND1C, DENND2B, DEPDC5, DEXI, DGKE, DHCR24, DHDH, DHX29, DIRAS2, DNAH17, DNAJB11, DNAJB5, DNAJC3, DNASE2B, DNHD1, DOCK11, DOCK6, DRAM2, DRAXIN, DSC2, DUSP16, DYRK3, ECE1, ECH1, EFNB1, EIF1AD, EIF3J, EIF4E2, EIF4G2, ELMO2, ELOVL1, EMILIN1, EML2, ENPP2, EPB41L1, ERICH1, ETFDH, EYA3, FABP4, FADS1, FADS2, FASN, FBP1, FBXL12, FBXL17, FBXO33, FBXO9, FDFT1, FDPS, FKBP1B, FLAD1, FLVCR2, FOSL2, FPGT-TNNI3K, FXYD6, G0S2, G6PD, GDF15, GEM, GGCX, GIPC3, GJB2, GLA, GLRX, GNE, GOSR2, GPN2, GPR183, GPR75, GSDME, HAMP, HIF1A, HMG20B, HMGCR, HMGCS1, HPGDS, HPS4, HRK, HSD17B14, HSD17B7, HSP90B1, HSPA1A, HSPA1B, HSPA8, HTR2B, HTRA4, IDI1, IFNAR2, IFNGR2, IL1R1, INSIG1, INSM1, INTS3, JOSD1, KANSL2, KCNJ10, KCNMB1, KCP, KCTD17, KLF11, KLF3, KMT5A, L3HYPDH, LAT, LDHD, LDLR, LIF, LIMS3, LMTK2, LPCAT1, LPCAT3, LPIN1, LTN1, LXN, LY9, MACO1, MAMLD1, MAOA, MAVS, MB21D2, MBD4, MBTPS1, MCM5, MED1, MET, MICA, MINPP1, MIS12, MITF, MKNK1, MMAB, MOB3C, MORC2, MPC2, MSMO1, MSRB1, MVD, MVK, MYCBP, MYEOV, NAV2, NBEAL2, NCLN, NECTIN4, NEU1, NFIL3, NFYA, NIPAL4, NOTCH1, NRIP3, NSDHL, NSF, NUP88, OCSTAMP, OGA, ORMDL2, OSM, OTUD1, P2RY6, PADI2, PALLD, PAPLN, PARP4, PARP6, PCIF1, PCSK7, PCYT2, PDCD1LG2, PDIA4, PDK4, PFKFB3, PGAP6, PHF1, PHF13, PIK3R5, PLA2G2D, PLAUR, PLIN2, PNPLA3, POLR2B, POMGNT2, PPID, PPP1R1A, PRKAR1A, PRKCH, PTCH2, PTGES, PTP4A3, PTPRE, PTRH2, PTTG1IP, QTMAN, RAB20, RAD51AP1, RAD54B, RALA, RARRES1, RASAL2, REL, RENBP, RGS1, RNF122, RNFT1, RPN2, RSKR, RYK, S100A13, SC5D, SCAI, SCD, SDF2, SDF2L1, SDS, SDSL, SECISBP2, SELENOI, SEMA3A, SERINC5, SETD1B, SF3B3, SGMS1, SHPRH, SIGLEC15, SKA1, SLAMF6, SLC16A6, SLC1A5, SLC25A1, SLC25A20, SLC25A35, SLC25A46, SLC28A3, SLC29A1, SLC39A11, SLC39A7, SLCO4A1, SMCO4, SMS, SNRNP48, SNX18, SPARC, SPTBN1, SQLE, SRXN1, SSH1, ST3GAL1, STRIP2, SUPT6H, SYNGR1, SYNJ2, SYTL3, TAMALIN, TBC1D2, TBCE, TBXA2R, TCN2, TCP1, TEX261, TGFB1, TGS1, THBS3, TIMM10B, TIMP3, TIMP4, TLR4, TLR8, TMEM114, TMEM131L, TMEM135, TMEM237, TMEM243, TMEM97, TNF, TNFRSF9, TNFSF15, TOM1, TRIM35, TRIM52, TTC17, TTC7B, TUBB4A, TUG1, TXLNB, UBR3, UIMC1, UQCRC1, URB2, UROD, USP54, VAPB, VEGFA, VPS13B, VWCE, WBP1L, WWC3, ZBTB17, ZBTB34, ZFC3H1, ZFYVE16, ZG16B, ZNF142, ZNF195, ZNF207, ZNF25, ZNF281, ZNF75A, ZNF800, ZSWIM1, ZZEF1

Column: JLB-103-681-s007.xlsx-Supplemental_Table_2-Unnamed_29
Caption: Supporting Information  Click here for additional data file
Genes (56): ARHGEF12, BCL6B, CANX, CKAP2, CSH2, CTR9, ELL3, ELP1, ERICH1, ERLEC1, FBXO22, FOXO3, GNL3, GOLGA5, GPRIN3, GREM1, ICE2, LTN1, MACROH2A2, MANF, MAPK14, MIS12, MOSPD2, MTDH, MTFR1, NEK4, NRIP1, PLEKHN1, PRKAR2A, PTCHD4, RAD23A, RIOX1, RNF166, RNF8, SARAF, SECISBP2L, SLAMF1, SLC10A7, SOX13, SPTBN1, TCEA1, THEM6, TMEM41B, TMEM50B, TMF1, TNPO1, TPP2, TRMT61A, TTC7B, UPF2, VCP, YIPF5, ZBTB2, ZG16B, ZNF524, ZNF70

Column: JLB-103-681-s007.xlsx-Supplemental_Table_2-Unnamed_31
Caption: Supporting Information  Click here for additional data file
Genes (42): BRF2, CAPRIN1, CCDC87, CDIN1, CFB, COBL, COX4I2, CRELD2, CYB5A, CYTH4, DNAJB11, EEF1AKMT2, ERO1B, GGT5, GIMAP4, H2AC6, IL15, ITGA1, KCNF1, KCNK3, KDM4C, LGALSL, LRRC8C, MAN1A1, MBLAC2, NRIP3, PDIA4, PELI1, POLB, POLG, PPARD, PTGER2, RGS1, RNF224, SAMD4A, SND1, SNRNP48, TBC1D2, TICRR, TMEM106A, TTYH2, VMA22

Column: JLB-103-681-s007.xlsx-Supplemental_Table_2-Unnamed_36
Caption: Supporting Information  Click here for additional data file
Genes (554): A4GALT, ABCA5, ABHD15, ABHD2, ACHE, ACO1, ACOT1, ACP2, ACSL5, ACVR1B, ADAMDEC1, ADM, ADORA3, ADRB2, AFF2, AKR1B1, AKT3, ALDH2, ALDH3A1, ALKBH3, ALOX15B, AMFR, AMMECR1, AMPD3, ANGEL1, ANO9, APBA3, APBB1IP, APLF, APOO, ARHGEF2, ARID5B, ARMH3, ARRDC3, ARSG, ASS1, ATL2, ATP6AP1, ATP8B4, B3GNT9, B4GALT1, B4GALT5, BAALC, BASP1, BBS2, BCL11A, BCL2A1, BCL7C, BCORL1, BHLHE41, BID, BIN1, BMF, BMP6, C1QTNF1, C1S, C1orf122, C2CD5, C3orf18, C3orf62, C8orf58, CALML4, CAMK1, CAPG, CAPN5, CBLN3, CC2D2A, CCAR1, CCDC112, CCDC12, CCDC80, CCL23, CCL3, CCL3L1, CCNG2, CCNH, CD180, CD1A, CD1C, CD200R1, CD300A, CD82, CDC27, CDK2AP1, CFAP68, CFP, CHD9, CHST2, CLEC4D, CLEC4E, CLEC6A, CLN5, CLTA, CLU, CNEP1R1, COL24A1, COL5A1, COX20, CPT1A, CRAMP1, CRIM1, CRK, CSF2RB, CSF3, CSTA, CTC1, CTF1, CTSK, CUL7, CUX1, CXCR5, CYB5A, CYSLTR1, DCDC2, DDB1, DENND5A, DEXI, DNAJB11, DNAJC14, DNMT1, DOCK10, DOCK6, DOK2, DPF1, DTNB, DUSP10, DUSP15, DUSP6, DVL3, DYNC1LI2, EAF2, EEF1AKMT3, EHMT2, ELMO1, ELOVL7, EMILIN1, EML2, EPG5, EPM2AIP1, ETV5, EXOC6, F11R, FABP4, FADS3, FAM13A, FAM13B, FAM53B, FBN2, FBXO44, FBXW5, FCGR3A, FDX1, FFAR4, FGD4, FGL2, FGR, FHIP1B, FKBP14, FKBP15, FLI1, FOS, FOSL2, FPR3, FRMD3, FTH1, FZD5, FZD7, G0S2, GADD45B, GADD45G, GAL3ST4, GALM, GALNS, GARRE1, GCLC, GCNT1, GDE1, GINS3, GIT2, GNB3, GNPTG, GP1BA, GPBAR1, GPCPD1, GPR137, GPR155, GPR157, GPR75, GPX4, GRAMD1A, GSDME, H2AC19, H3C6, H3C8, H6PD, HAUS7, HAVCR2, HECTD2, HHEX, HIBADH, HIVEP1, HK2, HLA-DQA1, HLA-DQA2, HSPA8, HTRA1, HYCC1, ICAM1, IDH2, IGF1R, IL1R2, IL32, IL4R, IL7, INO80B, INSIG2, INTS6L, IRAK2, IRS2, ITGB7, ITPR3, ITSN1, KANSL3, KATNAL2, KCTD12, KCTD13, KDM5B, KDM6B, KHDC4, KITLG, KLF3, KLHL24, KLHL28, KLHL42, KMT5A, KPNA4, KYNU, LHFPL2, LIMA1, LITAF, LMO2, LONRF1, LOXL3, LPAR6, LPCAT2, LRP12, LSR, LSS, LUC7L, MALT1, MAML2, MAN1C1, MAN2B1, MAP1LC3A, MAP2K6, MB21D2, MBD4, MBNL3, MBOAT1, MCOLN2, MCTP1, MEMO1, MFSD2A, MGST2, MIMS2, MKNK1, MLEC, MMP14, MMP2, MMP25, MN1, MNDA, MPHOSPH9, MPND, MPP7, MPZL1, MRC1, MRPS11, MS4A4A, MS4A6A, MSANTD3-TMEFF1, MSC, MSR1, MTF1, MTMR10, MTMR6, MTNR1B, MYCBP, MYH11, MYO5A, NADK2, NAIP, NAV2, NBPF11, NCOA4, NCOA5, NDC80, NDP, NDRG1, NFKB2, NFKBIA, NID1, NIPAL4, NKIRAS2, NLRC4, NMT2, NOL4L, NOP53, NPR3, NR1H3, NR4A1, NUDT15, NUDT5, NUP205, NUP88, NXF3, OIP5, OLFML3, OSGIN2, OSM, OTUD1, OTULINL, P2RY6, PADI2, PAK1, PALLD, PAQR4, PARP1, PARP4, PARP6, PBX4, PCED1B, PCIF1, PDE4DIP, PDE6G, PDE8A, PDE9A, PDK4, PDLIM1, PFKFB3, PFN2, PHF1, PHTF2, PIK3R1, PIP4K2C, PJA1, PKD2, PLAUR, PLCD1, PLD1, PLEK2, PLEKHM3, PLGRKT, PLK3, PLPP1, PLPP3, PNPLA1, PNRC1, PODNL1, POMGNT1, PON2, PPARA, PPP1R15A, PPP1R1A, PPP3CC, PRG2, PRKCH, PRPSAP1, PRSS33, PRXL2B, PSTPIP2, PTGES, PTGES2, PTGIR, PXYLP1, PYCARD, PYM1, QPRT, R3HDM2, RABGEF1, RAD52, RALBP1, RARRES1, RASGRP1, RCAN2, RCBTB2, RDX, REEP5, RELB, RFX5, RHOB, RILPL2, RIN2, RIPK2, RMI1, RNASE1, RNASE6, RNASET2, RNF13, RNF144B, RRP36, RSKR, RTL5, RUMY3, RUMY4, RYBP, SAMTOR, SAXO4, SDC4, SDF2, SEC22B, SEC24D, SELENOM, SELL, SEMA3A, SEMA3C, SERPINF1, SF3B3, SFT2D2, SGPP2, SH2B3, SH3PXD2B, SH3TC1, SIGLEC15, SIGLEC16, SIK3, SIRPD, SLC16A6, SLC19A2, SLC1A3, SLC23A2, SLC25A19, SLC29A1, SLC2A6, SLC35E2B, SLC39A7, SLC46A1, SLC7A6, SLFN11, SLTM, SMPDL3A, SNAPC1, SNX2, SNX5, SNX6, SOD2, SPATA2, SPATC1, SPIN3, SPRED1, SPRY1, SQSTM1, ST3GAL1, ST3GAL6, STAP2, STARD10, STK17A, STRIP1, STRN3, STT3A, STX10, SUSD6, SYNJ1, TASL, TBC1D10A, TBC1D16, TBC1D25, TBC1D4, TBC1D9, TCF12, THRB, THUMPD2, TKT, TM2D2, TM7SF3, TMEM106A, TMEM11, TMEM158, TMEM205, TMEM231, TMEM243, TMEM273, TMEM38B, TMEM63B, TMLHE, TNFAIP2, TNFAIP3, TNFRSF11A, TNFRSF4, TNFRSF9, TNFSF8, TNIK, TNIP1, TNIP2, TNIP3, TOM1, TOM1L2, TPBGL, TPMT, TRA2B, TREML1, TRIB2, TRIP10, TRPM4, TSEN15, TSKU, TSPAN10, TSPAN4, TTC39C, TTC7B, TUBE1, TUT1, TXNIP, TXNL4B, UBE2D1, UGCG, ULK2, UPF2, UPK3B, UQCC5, UROD, USE1, UXS1, VAMP2, VAV3, VEGFA, VILL, WBP1L, WDR59, WDTC1, WIPF1, WNT2B, WTAP, WWC2, YWHAH, ZBED3, ZBTB10, ZBTB17, ZBTB34, ZBTB8A, ZC3H12A, ZC3HAV1, ZDHHC18, ZFYVE27, ZG16B, ZMYM1, ZNF207, ZNF25, ZNF281, ZNF451, ZNF800, ZSCAN21, ZSWIM6, ZXDB

Column: JLB-103-681-s007.xlsx-Supplemental_Table_2-Unnamed_38
Caption: Supporting Information  Click here for additional data file
Genes (35): ABCA2, AKR1B1, APLP2, ATG3, ATP11B, BCAR1, EBI3, EPM2AIP1, FAM117B, FBXW2, KITLG, MAP2K6, NFKBIA, PCF11, PER1, PKD1L2, PKP1, PPP1R12C, PRELID3A, PRMT3, RASA1, RPS6KA5, SCAF11, SEC11A, SLC17A5, SLC39A10, SPG11, SPHK2, TENT5A, TMEM60, TNFAIP2, TTC7A, USP28, WDFY2, YWHAH

Column: JLB-103-681-s007.xlsx-Supplemental_Table_2-Unnamed_40
Caption: Supporting Information  Click here for additional data file
Genes (21): ABCD3, ANKRD24, CD9, CHI3L2, COA8, EBI3, FAM117A, FAM13A, INSIG2, KCNJ2, KRT33B, KRTAP6-2, MAP1S, MAPK13, OR51A2, POLL, PPIG, SCG5, TGDS, TMEM170B, ZNF302

Column: JLB-103-681-s007.xlsx-Supplemental_Table_2-Unnamed_45
Caption: Supporting Information  Click here for additional data file
Genes (1691): AARS2, AATF, ABAT, ABCA1, ABHD14A-ACY1, ABHD15, ABHD6, ABI3, ABLIM3, ACACB, ACAP1, ACBD3, ACCS, ACE, ACLY, ACOT9, ACP2, ACRBP, ACSL1, ACSL5, ACSS2, ACTN4, ACVR2A, ADAM12, ADAM17, ADAM19, ADAM8, ADAMTS10, ADAMTS14, ADAMTS2, ADAMTSL4, ADAT1, ADCY3, ADGRG6, ADO, ADORA3, ADPGK, ADRB2, ADTRP, AFF2, AGAP2, AGFG1, AGFG2, AGK, AGPAT4, AGPS, AGRN, AHNAK, AIFM2, AK4, AKAP10, AKAP13, AKIRIN1, AKR1B1, ALAS1, ALCAM, ALDH2, ALDH3A1, ALDH3A2, ALDH7A1, ALDOC, ALG9, ALOX15B, ALOX5AP, AMFR, AMPD3, AMPH, AMY1A, AMY2B, AMZ2, ANAPC13, ANAPC16, ANAPC7, ANG, ANGEL1, ANK2, ANKHD1-EIF4EBP3, ANKRD1, ANKRD2, ANKRD29, ANKS1A, ANOS1, ANTXR1, ANXA11, ANXA7, AOC1, AOC2, AOC3, AP1B1, AP1S3, AP2A2, APBA1, APBA3, APBB1IP, APBB2, APH1B, AREG, ARFGAP3, ARGLU1, ARHGAP24, ARHGAP25, ARHGAP35, ARHGEF12, ARHGEF18, ARHGEF2, ARID3A, ARL4A, ARL4D, ARPIN, ARRDC2, ARRDC5, ARSG, ARV1, ASAP1, ASAP2, ASCC1, ASGR2, ASL, ATF1, ATF3, ATF5, ATF7, ATL1, ATM, ATOX1, ATP10D, ATP13A3, ATP2B1, ATP2C1, ATP5MG, ATP6V0A2, ATP6V1A, ATP8B2, ATRN, AUH, AVEN, AVIL, AZI2, AZU1, B3GALNT1, B3GNT5, B4GALT2, B4GALT5, B4GALT6, BAALC, BACE1, BACH1, BBS4, BBS5, BCAR1, BCAR3, BCL11A, BCL2A1, BCL7A, BCL7C, BEAN1, BECN1, BHLHE40, BHLHE41, BID, BIN1, BLM, BLOC1S2, BLVRB, BMAL1, BMAL2, BMP6, BOLA3, BRD3, BROX, BRPF3, BTBD2, BTF3L4, BTG3, C12orf75, C16orf54, C17orf58, C19orf38, C1QA, C1QB, C1QC, C1orf122, C1orf162, C1orf198, C1orf21, C1orf74, C2CD5, C3orf62, C5, CA13, CA2, CAB39, CABYR, CACNB3, CALCOCO2, CALHM1, CALHM2, CALM2, CALML4, CAMK1D, CAMP, CANT1, CAPG, CAPN5, CARD11, CARD6, CARD8, CARMIL3, CARS1, CASP1, CASP5, CASZ1, CAT, CAVIN3, CBX1, CBX6, CCDC186, CCDC24, CCDC40, CCL1, CCL19, CCL22, CCL23, CCL24, CCL3, CCL3L1, CCL3L3, CCL4, CCL4L2, CCND3, CD101, CD163, CD164, CD180, CD226, CD244, CD274, CD2BP2, CD300LB, CD300LF, CD33, CD40, CD44, CD48, CD53, CD58, CD72, CD79A, CD80, CD82, CD83, CD99, CDC25B, CDC37, CDCP1, CDK14, CDK18, CDKN1A, CDNF, CDR2, CDS1, CDYL2, CEACAM21, CEACAM4, CEBPD, CELF2, CEP15, CEP290, CEP295NL, CEP68, CEP70, CERK, CHD9, CHIC2, CHKA, CHMP4B, CHPT1, CHRNA1, CHST2, CIB1, CIC, CINP, CKAP2, CKB, CLASP1, CLBA1, CLCF1, CLCN7, CLDN12, CLDN23, CLDN7, CLEC1A, CLEC2B, CLEC6A, CLEC7A, CLHC1, CLIC4, CLN5, CLN8, CLU, CMPK1, CMSS1, CNIH4, CNNM4, CNOT8, CNOT9, COA5, COL24A1, COL5A1, COL6A1, COL6A2, COL8A2, COPRS, COQ3, CORO1B, CORO6, COXFA4L3, CPEB3, CPM, CRABP2, CRACD, CRAMP1, CRCP, CREB3, CREB5, CREBBP, CRELD2, CRISPLD2, CRK, CRLS1, CRTC3, CRY1, CSF1, CSF2RB, CSGALNACT2, CSK, CSNK1A1, CSRNP2, CSRP2, CSTB, CTNNBL1, CTNS, CTSL, CTSZ, CTTNBP2NL, CXCL16, CXCL8, CXCR5, CXXC5, CYB561A3, CYBRD1, CYP27B1, CYP2R1, CYRIB, CYSTM1, CYTIP, CYTL1, DAGLA, DAXX, DBNDD2, DCAF12, DCAF16, DCAF8, DCBLD2, DCDC2, DCTN6, DCTPP1, DDB1, DDHD1, DDIT4, DDR1, DENND1B, DENND4C, DENND5A, DENND5B, DEPTOR, DGKD, DGUOK, DHRS11, DHRS7, DHX29, DIDO1, DIP2A, DIP2C, DIPK2A, DIRAS2, DISP1, DLAT, DMXL2, DNAH1, DNAJA4, DNAJB11, DNAJB5, DNAJC25, DNAJC5B, DNLZ, DNMBP, DOCK11, DOCK6, DOK2, DOLPP1, DOT1L, DPCD, DPEP2, DPP4, DPY19L3, DPYD, DPYSL2, DRAM1, DRAXIN, DRC11L, DTNB, DTWD2, DTX1, DUSP1, DUSP10, DUSP14, DUSP15, DUSP2, DUSP5, DVL2, DVL3, DYNLT3, DYRK1B, DYRK3, DZANK1, E2F3, EAF1, EAF2, EBI3, ECHDC1, ECHDC3, EDEM2, EDEM3, EDN1, EEF1AKMT3, EGR2, EHD3, EHF, EID1, EIF3F, EIF4A3, EIF4B, EIF4ENIF1, EIF4G3, ELK3, ELMO1, ELMOD3, ELOVL7, EMB, EMILIN1, EML2, ENO2, ENOX2, ENPP2, ENTPD7, EOGT, EPB41L1, EPC2, EPHB1, EPOP, EPS15, EPS15L1, EPS8, ERGIC1, ETHE1, ETV3, EVA1C, EXOC5, EXOSC9, EZH1, F3, FADS3, FAH, FAIM, FAM117B, FAM13A, FAM20A, FAM229B, FAM234B, FAM53B, FAM76A, FAM89B, FAR2, FAXDC2, FBLN5, FBP1, FBXO11, FBXO22, FBXO38, FBXO44, FCGR2A, FCGR3A, FCGRT, FCMR, FERRY3, FES, FEZ2, FFAR4, FGD2, FGD4, FGF11, FGFR1, FGL2, FILIP1L, FKBP4, FKBP5, FLACC1, FLI1, FLII, FMN1, FMNL3, FMO4, FMO5, FNDC3B, FOS, FOSL2, FOXN2, FOXO3, FOXP1, FPR1, FRAT1, FRAT2, FRMD4A, FRY, FSCN1, FSD1L, FTH1, FURIN, FUT8, FXYD6, FZD2, FZD4, FZR1, G0S2, GAA, GAB1, GABARAPL2, GADD45A, GADD45G, GAL, GALNS, GALNT12, GALNT2, GALNT6, GAPT, GBA1, GBGT1, GCA, GCH1, GCLC, GCNT1, GDF15, GEM, GGNBP2, GGTLC2, GHDC, GIGYF2, GIMAP4, GIMAP5, GIMAP6, GIMAP7, GIMAP8, GIPC3, GJB2, GLA, GLCCI1, GLDN, GLMP, GLS, GLUL, GMFG, GMIP, GNB5, GNPTAB, GOLGB1, GOLPH3L, GPC4, GPCPD1, GPD2, GPR153, GPR155, GPR157, GPR27, GPR75, GPR84, GPX1, GPX7, GRAMD1A, GRAMD1B, GRAMD2B, GRB10, GREM1, GSDMA, GSDME, GSS, GSTK1, GSTM4, GSTO1, GTF2IRD2, GUCY1B1, HAAO, HAX1, HBEGF, HCAR3, HCLS1, HDAC4, HDGFL2, HDGFL3, HEATR5B, HECA, HEG1, HELZ, HERPUD1, HHEX, HIC2, HIF1A, HIGD1A, HIPK2, HIPK3, HIVEP1, HK2, HLA-DQA1, HLA-DQA2, HMCES, HMG20B, HMGA1, HMGB2, HNRNPUL1, HOMER1, HPRT1, HS3ST3B1, HSBP1L1, HSD11B1, HSD17B11, HSD17B4, HSD3B7, HSDL1, HSP90B1, HSPA12B, HSPA4L, HSPA5, HSPB1, HTRA1, HTRA4, HYOU1, ICAM1, ID1, IDH1, IDH2, IER2, IER3, IER5L, IFI16, IFNGR1, IGSF6, IGSF8, IKBKB, IKBKE, IL10RB, IL13RA1, IL1A, IL1B, IL1R1, IL1R2, IL1RN, IL21R, IL27RA, IL36B, IL36RN, IL4I1, IL4R, IL6, IL7R, ILRUN, INAFM2, INHBA, INPP5A, INSM1, INSR, INTS10, INTS4, IQGAP2, IRAG2, IRAK3, IRF2BPL, IRS2, ISOC1, ITGA2, ITGA5, ITGA9, ITGAE, ITGB3, ITGB7, ITGB8, ITGBL1, ITPKC, ITPR1, ITPR3, ITSN1, JAK3, JAKMIP2, JARID2, JDP2, JMJD1C, KALRN, KAT8, KATNAL2, KBTBD3, KBTBD8, KCNC4, KCNE1, KCNJ2, KCNN4, KCNQ4, KCNRG, KCP, KCTD2, KDM1B, KDM4A, KDM7A, KEAP1, KHDC4, KIAA1549, KIF13B, KL, KLF13, KLF2, KLF4, KLF7, KLF9, KLHDC8B, KLHL24, KLHL28, KLHL42, KLK4, KYNU, LACC1, LAMB3, LAT, LCOR, LDAF1, LDLRAD3, LDLRAD4, LDLRAP1, LEPROTL1, LETM2, LETMD1, LGALS2, LGALS3, LGI3, LHFPL2, LIF, LILRA2, LILRA3, LILRA4, LILRA5, LILRB1, LILRB2, LILRB4, LIMCH1, LIMK2, LITAF, LLGL1, LMNTD2, LOC728743, LOC730098, LONP1, LOXL3, LPAR6, LPCAT1, LPL, LRCH1, LRP1, LRP12, LRRC27, LRRC3, LRRC4, LRRC61, LRRC75B, LRRCC1, LRRK2, LRWD1, LSP1, LSR, LSS, LTBP3, LXN, LY9, LYAR, LYN, LYPD3, LYSMD3, M1AP, M6PR, MACF1, MACROH2A1, MACROH2A2, MAD2L2, MADD, MAFB, MAML3, MAN1A1, MANEAL, MANF, MANSC1, MAP1A, MAP2K1, MAP2K3, MAP3K3, MAP3K6, MAP7, MAPKBP1, MAPRE2, MAPRE3, MARCKSL1, MARCO, MARF1, MARVELD1, MAST2, MB21D2, MBD4, MBNL2, MBOAT7, MBTD1, MCC, MCOLN2, MCOLN3, MCU, MCUB, MDFIC, MDM4, MEAK7, MED16, MEFV, MEGF9, MEP1A, MERTK, METTL1, MFAP4, MFGE8, MFNG, MFSD11, MFSD12, MFSD2A, MGLL, MGRN1, MGST2, MICAL1, MICALL1, MID1IP1, MIIP, MINK1, MIS18BP1, MITF, MLLT10, MLLT11, MLLT6, MLXIP, MMP12, MMP14, MMP19, MMP2, MMP25, MMP8, MMP9, MOB3B, MOGS, MOSPD3, MPRIP, MPZL1, MRC1, MREG, MROH8, MRPL18, MRPL39, MRPS21, MS4A14, MS4A4A, MS4A6A, MSANTD3-TMEFF1, MSC, MSRB2, MT-CYB, MTCL2, MTF1, MTHFD1L, MTMR11, MTMR3, MTMR4, MTSS1, MUTYH, MXD4, MYCBP, MYD88, MYEOV, MYH11, MYL9, MYO18A, MYO5A, MYO7A, MYO9B, MYORG, MYSM1, MZT1, NABP1, NADK, NAIP, NANOS1, NAP1L5, NAV2, NBEA, NBEAL2, NCAM1, NCLN, NCOA3, NCS1, NDEL1, NDRG4, NDUFB3, NEB, NECTIN1, NECTIN4, NEIL1, NEK11, NES, NEU1, NEU3, NEURL3, NFE2L1, NFE2L2, NFIA, NFIC, NFKB1, NFKB2, NFKBIB, NFKBIE, NHLRC2, NHSL1, NIBAN1, NINJ2, NIPAL4, NIPBL, NIPSNAP1, NISCH, NLK, NLRP1, NMB, NMRK2, NMT2, NNAT, NOL4L, NPC1, NPC2, NPFF, NPLOC4, NPR1, NPR3, NQO1, NR1H3, NR2C2, NR3C1, NR4A3, NRBP1, NRIP3, NRP2, NSF, NSL1, NUAK2, NUDT16, NUDT16L1, NUDT17, NUP188, NUP93, OAZ2, OCRL, OCSTAMP, ODC1, OGFOD1, OLFM2, OLFML2B, OLFML3, OPTN, ORMDL1, OSCAR, OSGIN1, OSGIN2, OSM, OTUB2, OTUD1, OTUD4, OTUD7B, OTULINL, P2RX4, P2RX7, P2RY1, P2RY8, P4HA1, PABPC4, PACSIN2, PAIP2, PAK1, PALD1, PALLD, PALM2AKAP2, PAN2, PAN3, PAPOLG, PAQR5, PARM1, PARP12, PARP4, PARP6, PARVG, PATL1, PBLD, PBRM1, PBX4, PCF11, PCMTD1, PCMTD2, PCNP, PCNX2, PCTP, PCYOX1L, PDCD1LG2, PDCD4, PDE4DIP, PDE8A, PDHX, PDIA4, PDK3, PDK4, PDS5B, PEA15, PEAK1, PEAK3, PELI1, PELI3, PELP1, PER1, PER2, PER3, PFDN2, PFKFB3, PFKL, PFKP, PGAP6, PGBD5, PGD, PGRMC2, PHACTR1, PHC2, PHF12, PHF13, PHKB, PHLDA3, PHLDB1, PHLDB3, PI4K2A, PI4KA, PIAS2, PIAS4, PICK1, PIGU, PIK3AP1, PIK3C2A, PIK3IP1, PIK3R1, PIK3R5, PILRA, PIM1, PIM3, PINX1, PIP4K2C, PJA1, PJVK, PKD1L3, PKD2L1, PKIG, PKM, PKN3, PKP2, PLA2G2D, PLA2G4C, PLA2G7, PLAU, PLAUR, PLCD1, PLCG1, PLCL2, PLD1, PLEK, PLEKHA7, PLEKHM3, PLGRKT, PLK3, PLPP1, PLPP3, PLTP, PNPLA7, PNPLA8, POGLUT3, POLH, POLRMT, POMGNT1, POMGNT2, POMT1, PON2, POU2F1, PPARD, PPDPF, PPIB, PPIF, PPM1B, PPM1H, PPM1L, PPME1, PPP1R15A, PPP1R21, PPP1R3D, PPP2R3A, PPP3R1, PRDX1, PREX1, PRG2, PRICKLE4, PRKCE, PRKCH, PROCR, PROSER3, PRPF38B, PRPS1, PRPSAP1, PRRC2B, PRXL2B, PSD3, PSEN2, PSMB5, PSMB6, PSMC3, PSME2, PSPC1, PTBP2, PTBP3, PTCH2, PTEN, PTGR1, PTGS1, PTGS2, PTK2B, PTP4A1, PTPMT1, PTPN1, PTPN23, PTPN9, PTPRF, PUM1, PVR, PXMP2, PYCARD, PYM1, QKI, QPCTL, QRICH2, RAB10, RAB20, RAB30, RAB35, RAB3D, RAB4A, RAB7A, RABEPK, RABGAP1, RAD23A, RAD54L2, RAI1, RALA, RAP2A, RAPGEF1, RAPGEF6, RARRES1, RASAL2, RASGEF1A, RASGEF1B, RASGRP1, RASSF2, RASSF4, RBBP9, RBM28, RBM33, RBM38, RBPJ, RBPMS2, RCAN1, RCAN2, RCBTB1, RCE1, RCN1, RCN3, RDH11, RELB, RELCH, RELL1, RELT, REPIN1, RFTN1, RFX2, RGL1, RGS1, RGS16, RGS2, RGS20, RGS3, RHBDF1, RHOB, RHOBTB1, RHOD, RHOF, RHOQ, RILP, RIMS3, RIN2, RIN3, RIOX1, RIPK2, RLN3, RMDN2, RMDN3, RMND1, RMND5A, RNASE1, RNASE6, RNASET2, RNF135, RNF141, RNF144B, RNF146, RNF166, RNF19B, RNPC3, ROCK1, RPIA, RPN1, RPS6KA2, RREB1, RRP1, RSRP1, RTF1, RTN4R, RTN4RL2, RUFY3, RUMY3, RUMY4, RUSC2, S100A10, S100A11, S100A13, S100A4, S1PR2, SAA1, SAMTOR, SAP30, SARAF, SCAI, SCAP, SCD, SCRN1, SDC3, SDF2, SDF2L1, SDHAF3, SDS, SDSL, SEL1L, SEL1L3, SELENOP, SELPLG, SEMA3A, SEMA3C, SEMA4A, SEMA7A, SERINC5, SERP1, SERPINB8, SERPINE1, SERPINF1, SERPINF2, SESN1, SETX, SFMBT1, SFMBT2, SFR1, SGCG, SGMS2, SGPP2, SGSM2, SGTB, SH2D4A, SH3PXD2A, SH3PXD2B, SH3TC1, SHMT1, SIAH2, SIGLEC10, SIGLEC11, SIGLEC14, SIGLEC15, SIGLEC16, SIK3, SIRAL1, SIRPA, SIRPB2, SIRPD, SIRT1, SIRT7, SKI, SKIC2, SLA, SLAMF6, SLAMF7, SLC11A2, SLC15A2, SLC15A3, SLC16A10, SLC16A6, SLC1A3, SLC1A4, SLC1A5, SLC22A1, SLC22A15, SLC24A3, SLC25A1, SLC25A11, SLC25A19, SLC25A25, SLC25A29, SLC25A37, SLC25A39, SLC29A3, SLC2A1, SLC2A6, SLC35E2B, SLC35E3, SLC35F2, SLC37A1, SLC38A12, SLC38A2, SLC39A11, SLC39A13, SLC39A6, SLC40A1, SLC43A3, SLC44A1, SLC46A1, SLC47A1, SLC51B, SLC5A3, SLC7A1, SLC7A11, SLC7A8, SLC9A1, SLC9B2, SLCO2B1, SLCO3A1, SMAP2, SMARCA2, SMIM3, SMPD2, SNAI3, SNAP29, SNAPC1, SNN, SNTB1, SNTB2, SNX11, SNX13, SNX27, SNX5, SOCS2, SOCS3, SOD2, SORL1, SORT1, SOX13, SP1, SP4, SPAG7, SPATA13, SPATA2, SPCS3, SPHK1, SPIDR, SPINT1, SPOUT1, SPRY1, SPRY3, SPRYD7, SPSB1, SPTLC2, SQSTM1, SRC, SREBF1, SRGAP1, SRGAP2C, SRPX, SRR, SRSF11, SRXN1, SSBP2, SSC4D, SSH2, ST3GAL1, ST3GAL2, ST3GAL4, ST8SIA4, STAB1, STARD13, STAT4, STK17A, STK32C, STK38L, STK40, STPG1, STRBP, STRIP2, STX11, STX18, STX6, STXBP1, SUFU, SULF2, SUMO4, SUOX, SVIL, SYNE3, SYNGR2, SYT17, TAF8, TAFA2, TAGAP, TASOR, TASP1, TATDN3, TBC1D10C, TBC1D14, TBC1D16, TBC1D19, TBC1D22B, TBC1D2B, TBC1D30, TBC1D8, TBXAS1, TC2N, TCF12, TCN2, TCOF1, TCTA, TCTN2, TEAD3, TECPR2, TES, TESK1, TET3, TFCP2L1, TFEB, TFPI, TFPT, TFRC, TGDS, TGFA, TGFB1, TGFBR3, TGM2, THBS1, THRB, TIMMDC1, TIMP3, TIPE3, TIPRL, TK2, TKT, TLCD1, TLR2, TLR4, TLR5, TM4SF19, TM6SF1, TMED10, TMED8, TMEM125, TMEM131L, TMEM138, TMEM176A, TMEM176B, TMEM181, TMEM217, TMEM230, TMEM236, TMEM237, TMEM255A, TMEM255B, TMEM26, TMEM39A, TMEM52, TMEM54, TMEM59, TMEM62, TMEM63B, TMEM64, TMEM80, TMEM9, TMEM91, TMLHE, TMT1A, TNF, TNFAIP6, TNFRSF10A, TNFRSF11A, TNFRSF1A, TNFRSF9, TNFSF14, TNFSF15, TNFSF9, TNIP1, TNIP3, TNK1, TNNI2, TNRC18, TOB1, TOM1, TOM1L2, TOR3A, TP53INP1, TPBGL, TPCN2, TPST1, TRAF1, TRAF2, TRAF4, TRAP1, TRAPPC5, TRAPPC6A, TRIM13, TRIM24, TRIM33, TRIM44, TRIM54, TRIP10, TRMT5, TRPC4AP, TRPM4, TRPS1, TRPV2, TSC22D1, TSC22D3, TSFM, TSHZ3, TSKU, TSPAN10, TSPAN14, TSPAN33, TSTD3P, TTC39B, TTC7A, TTC7B, TTC9, TTLL4, TTYH2, TUBB6, TUBE1, TUBGCP4, TUG1, TUT1, TUT7, TXK, TXNIP, TXNRD1, TYSND1, UBA5, UBA6, UBAC2, UBALD2, UBE2D1, UBE2H, UBE2Z, UBE4B, UBTD2, UBTF, UBXN2B, UFC1, UGCG, UNC13B, UNC13D, UROD, USP12, USP13, USP15, USP24, USP28, USP3, USP4, USP53, USP6NL, USP9X, UST, UTRN, UXS1, VAC14, VAPA, VAV1, VCPIP1, VEGFA, VHL, VILL, VIM, VMP1, VNN1, VPS33B, VRK2, VSIG4, VSIR, VSTM2L, WARS1, WASF2, WDFY2, WDFY3, WDR26, WDR77, WDR81, WDR83, WDR83OS, WHRN, WIPI1, WLS, WNT2B, WTAP, WWP1, XPO5, XPO6, XPR1, XRCC1, XYLT2, YPEL2, YPEL3, YRDC, ZBED6, ZBTB10, ZBTB17, ZBTB20, ZBTB21, ZBTB34, ZBTB35, ZBTB44, ZBTB46, ZC3H12A, ZC3H12D, ZC3H4, ZC3H7A, ZC3H7B, ZCCHC2, ZDHHC20, ZFC3H1, ZFHX3, ZFP36, ZFP82, ZFPL1, ZFYVE16, ZFYVE26, ZMIZ2, ZMYND8, ZNF189, ZNF205, ZNF217, ZNF266, ZNF33A, ZNF385A, ZNF395, ZNF462, ZNF490, ZNF510, ZNF516, ZNF562, ZNF589, ZNF652, ZNF774, ZNF844, ZNF846, ZSCAN21, ZWILCH, ZZEF1
